Gene lists read by software from the paper's tables and supplementary files (Rummagene). Names were converted to human gene symbols, whatever the organism studied; row order is not kept.

Genes (16): ADM ANGPT2 BNIP3 CCN2 EGLN3 MCL1 NDRG1 NR4A1 PFKFB3 SERPINE1 SLC2A3 SNAI1 SNAI2 STC2 VEGFA ZEB1
Column: cddis2017130x1.docx-3-Gene
Caption: Click here for additional data file

Paper: PMC5386533
